Gene lists read by software from the paper's tables and supplementary files (Rummagene). Names were converted to human gene symbols, whatever the organism studied; row order is not kept.

Genes (1029): A2M ABCA10 ABCA6 ABCA8 ABCA9 ABHD5 ABI3BP ABL1 ABL2 ACKR3 ACTG1 ADAMTS1 ADAMTS4 ADARB1 ADCY3 ADD3 ADGRL2 ADIRF ADK AEBP1 AFDN AGT AHI1 AKAP12 AKAP13 AKR1C1 AKR1C3 ALDH1A3 ALDH9A1 ALG13 AMD1 ANGPT1 ANGPTL4 ANGPTL5 ANKH ANKRD37 ANP32B ANTXR1 ANXA2 AOPEP APOC1 APOD APOE APOL1 APOL6 APP ARHGAP6 ARHGDIB ARID5B ARL4A ARL4C ARL5B ARL6IP5 ARPC5 ARRDC2 ARRDC3 ASAH1 ATF3 ATG101 ATP1B3 ATP2A2 ATP2B1 ATP5F1E ATP5MC2 ATP5MC3 ATP5ME ATP5MG ATP6AP2 ATP6V0E1 ATP6V1F B2M B4GALT1 BAMBI BASP1 BCL3 BCL6 BGLAP BGN BHLHE40 BIN1 BLVRB BMP3 BMP5 BMPER BNIP3L BOD1 BORCS7 BTF3 BTG2 BTG3 BZW1 C11orf96 C12orf57 C1QTNF1 C1R C1S C1orf122 C1orf56 C3 C5orf15 C7 CADM1 CALD1 CALM1 CALM2 CALR CAMTA1 CANX CARHSP1 CARMIL1 CAV1 CBLB CCDC50 CCDC68 CCDC80 CCDC85B CCL2 CCN1 CCN2 CCN5 CCND1 CCNH CCNI CCNL1 CCNT1 CD151 CD164 CD200 CD248 CD4 CD63 CD74 CD81 CD9 CD99 CDC42EP3 CDC42EP4 CDC42EP5 CDC42SE1 CDH15 CDH2 CDKN1A CDKN1C CEBPA CEBPB CEBPD CES1 CFAP69 CFD CH25H CHAD CHD1 CHI3L2 CHL1 CHMP1B CHMP4C CHN1 CHRDL1 CHST2 CHSY1 CKB CLEC11A CLU CMTM3 CMTM8 CNBP CNN3 CNTN1 CNTNAP2 COL12A1 COL13A1 COL14A1 COL18A1 COL1A2 COL21A1 COL28A1 COL3A1 COL4A1 COL4A2 COL5A3 COL6A1 COL6A2 COL6A3 COLEC12 COMMD6 COMT COPA COPZ2 COTL1 COX4I1 COX7A2L COX7C CP CPE CPNE2 CPXM1 CRELD2 CREM CRIP1 CRIP2 CRISPLD1 CRISPLD2 CRYAB CSF1 CSRNP1 CSRP2 CTNNB1 CTSD CTSL CTSO CXCL12 CXCL14 CXCL16 CYB5A CYBA CYGB CYP1B1 DAAM2 DAB2 DAP DAPK2 DBI DCLK1 DDIT4 DDX17 DDX21 DDX24 DDX27 DDX5 DEGS1 DENND2B DEPP1 DHRS3 DIPK1C DIPK2A DLC1 DLG5 DLX5 DLX6 DMD DNAJC27 DPT DPYSL3 DSEL DUSP1 DUSP4 DYNC2H1 EBF1 ECE1 ECM2 ECRG4 EDIL3 EDNRA EEF1A1 EEF1B2 EEF1D EEF2 EFEMP1 EFEMP2 EFHD1 EFNA5 EFNB2 EGFR EGR1 EGR3 EHD2 EIF2S3 EIF3D EIF3E EIF3F EIF3G EIF3H EIF3K EIF3L EIF4A1 EIF4A3 EIF4B EIF4G3 ELL2 EMC7 EMD EMID1 EMILIN1 EMP2 EMP3 ENC1 ENDOD1 ENG ENPEP ENPP1 EPAS1 EPCAM EPHX1 EPSTI1 ERAP2 ERRFI1 ESM1 ETF1 EYA1 EZR FAM107B FAM133B FAM20C FAM3C FAM89A FAT1 FAT3 FAU FBL FBLN1 FBLN5 FBN1 FBXO32 FCGRT FEZ2 FGF7 FGFR1 FGFR3 FHL1 FHL2 FKBP1A FKBP2 FKBP5 FKBP9 FLNB FLRT3 FMNL1 FMO2 FMO3 FN1 FOS FOSB FOSL2 FOXC2 FOXO3 FOXP1 FRMD4B FRMD6 FRZB FST FSTL1 FTH1 FTO FXYD1 FXYD6 FZD5 FZD8 G0S2 GABARAPL1 GABRE GADD45A GADD45B GAPDH GAS1 GAS6 GCC2 GCHFR GCSH GEM GFRA1 GGT5 GLCCI1 GLDN GLIS3 GLT8D2 GLUL GMDS GNAS GPCPD1 GPR88 GPRC5A GPRC5C GPX8 GREM2 GRN GSN GSTP1 H1-0 H2AJ H4C3 HADH HAS1 HAS2 HES1 HES4 HEXA HEYL HGF HIPK1 HLA-A HLA-B HLA-C HLA-E HMGB1 HNMT HNRNPA1 HNRNPU HP HS6ST1 HSD11B1 HSP90AB1 HSP90B1 HSPA1A HSPA5 HSPA9 HSPB1 HSPB2 IBSP ID1 ID2 ID3 ID4 IER2 IER5L IFI27 IFI44L IFI6 IFIT3 IFITM2 IFITM3 IFITM5 IFNGR1 IGF1 IGFBP2 IGFBP4 IGFBP7 IGSF10 IL11RA IL6 IL6ST IL7 INAFM1 ING1 INSC INSIG2 INTU IRF1 IRX3 ISG15 ISG20 ISLR ITGA1 ITGA10 ITGA8 ITGB1 ITGB2 ITGB5 ITIH5 ITM2B ITM2C JAG1 JOSD1 JUN JUNB JUND KALRN KCNE4 KCNMB4 KCTD12 KDM6B KIT KITLG KLF13 KLF9 KLK4 KNOP1 KSR1 LAMA4 LAMB1 LAMC1 LAMP1 LBP LEPR LEPROT LGALS1 LGALS3 LGALS3BP LGI4 LHFPL6 LIF LIFR LIMA1 LIMCH1 LITAF LMNA LMO4 LMO7 LOXL1 LPAR6 LPL LRP4 LRRC15 LRRFIP2 LSP1 LUM LY6E MAF MAFB MAFF MAGED2 MAML2 MANF MAP1B MAP1LC3A MAPK1IP1L MARCKS MARCKSL1 MCL1 MDFI MDFIC MDK MEDAG MEF2A MEF2C MEST METRN METRNL MGP MGST1 MGST3 MIDN MINDY2 MLEC MME MMP14 MMP16 MMP2 MRGPRF MRPS6 MT-ATP6 MT-CO1 MT-CYB MT-ND2 MT-ND4 MT-ND4L MT2A MXD4 MXRA5 MXRA7 MYC MYDGF MYH10 MYLIP MYLK MYO10 MYO1D MYO6 MZT2A MZT2B NABP1 NACA NAGLU NAMPT NAP1L1 NAV2 NBL1 NCAM1 NCAM2 NCOA7 NDN NDNF NDRG2 NEDD9 NENF NFE2L2 NFIL3 NFKBIZ NHERF2 NHLRC3 NHSL1 NICOL1 NID1 NID2 NIN NMB NNMT NOP53 NPM1 NPNT NPR3 NR2F2 NR3C1 NR4A1 NR4A2 NR4A3 NRP1 NRP2 NSA2 NTAN1 NTRK2 NUDT1 NUDT4 OAS1 OGA OLFM2 OLFML3 OMD OSBPL1A OSMR OSR2 OTUD7B P3H2 P4HA1 P4HB PA2G4 PABPC1 PABPC4 PAPPA PAPSS1 PARP14 PARVA PCBP2 PCDH18 PCDH9 PCSK5 PCYOX1 PDE10A PDE1A PDE4B PDE4D PDE7A PDGFA PDGFC PDGFD PDGFRB PDGFRL PDIA3 PDIA4 PDIA6 PDLIM2 PEAK1 PER1 PFDN4 PFDN5 PGF PGRMC1 PHC2 PHLDA1 PHLDB1 PHTF1 PHYH PIK3R1 PIM1 PLAAT3 PLAAT4 PLAT PLAU PLD1 PLEKHA5 PLP2 PLPP1 PLPP3 PLSCR1 PLTP PLXND1 PMEPA1 PMF1-BGLAP PMP22 PODN POGLUT3 POLE4 POLR1D PON2 PPARG PPFIBP1 PPIB PPP1CB PPP1R14A PRDX4 PRELP PRKAR1A PRMT9 PRR5 PRSS23 PSAP PSIP1 PSMB8 PSMB9 PSME2 PTGDS PTGER4 PTGFR PTGS2 PTH1R PTMA PTN PTP4A1 PTPN4 PTPRD PTX3 QPRT RAB13 RAB20 RACK1 RAMP1 RAMP2 RANBP2 RAP2A RARA RARG RARRES1 RARRES2 RASD1 RASGRP2 RBIS RBM43 RBMS1 RBMS3 RBP1 RCAN1 RCN1 RCN2 REL RETREG1 REV3L RFLNB RGPD5 RGS3 RHOB RHOBTB3 RIPOR2 RIPOR3 RND3 RNF113A RNF152 RPL10 RPL10A RPL11 RPL12 RPL13 RPL13A RPL14 RPL15 RPL17 RPL18 RPL18A RPL19 RPL21 RPL22 RPL23 RPL23A RPL24 RPL26 RPL27 RPL27A RPL28 RPL29 RPL3 RPL30 RPL31 RPL32 RPL34 RPL35 RPL35A RPL36 RPL36A RPL36AL RPL37 RPL37A RPL38 RPL4 RPL41 RPL5 RPL6 RPL7 RPL7A RPL8 RPL9 RPLP0 RPLP1 RPLP2 RPN2 RPS10 RPS11 RPS12 RPS13 RPS14 RPS15 RPS15A RPS16 RPS17 RPS18 RPS19 RPS2 RPS20 RPS21 RPS23 RPS24 RPS25 RPS26 RPS27 RPS27A RPS28 RPS29 RPS3 RPS3A RPS4X RPS4Y1 RPS5 RPS6 RPS7 RPS8 RPS9 RPSA RRBP1 RSL1D1 RSL24D1 RSPO1 RSRP1 RTN4 RUNX2 RWDD1 S100A11 S100A13 S100A4 S100A6 S1PR3 SARAF SASH1 SAT1 SATB2 SAV1 SCARA5 SCARB2 SCIN SCP2 SCRN2 SDC2 SDC3 SDC4 SELENOK SELENOM SELENOS SELENOW SEM1 SEMA7A SERBP1 SERPINE2 SERPINF1 SERPING1 SET SFRP1 SFRP4 SFT2D2 SGK1 SH3BP5 SH3D19 SH3PXD2A SHC1 SHC2 SIK2 SIX1 SKIL SLC16A4 SLC1A3 SLC25A3 SLC25A6 SLC29A1 SLC2A3 SLC30A1 SLC39A7 SLC5A3 SLC7A10 SLC7A2 SLC7A5 SLIT2 SLIT3 SLK SLPI SLX9 SMAD7 SMDT1 SMOC1 SNAI1 SNCG SNRPD2 SNTB2 SOCS3 SOD2 SOX4 SP7 SPARC SPARCL1 SPART SPATA6 SPATS2L SPON1 SPON2 SPP1 SPRY1 SPTBN1 SPTSSA SRGAP1 SRGAP3 SRGN SRPK2 SRSF3 SSBP4 STAT2 STAT3 STEAP1 STEAP2 STEAP4 STK17A STK17B STK24 STMN2 STOM SULF1 SULF2 SULT1A1 SUPT4H1 SYAP1 SYNE1 SYNE2 SYT12 TACC1 TAGLN2 TBC1D2B TBX15 TBX2 TEAD1 TENM2 TENT5A TFPI TGFB1 TGFBR2 THBS1 THY1 TIMM13 TIMP1 TIMP2 TIMP3 TIMP4 TIPARP TJP1 TM4SF1 TMBIM4 TMED1 TMED9 TMEM108 TMEM132C TMEM140 TMEM176A TMEM176B TMEM37 TMEM50A TMEM59 TMEM64 TMOD3 TMSB10 TMX1 TNC TNFAIP2 TNFAIP6 TNFRSF1A TNFRSF1B TNFSF10 TNFSF13B TOMM20 TOMM7 TP53I11 TP53I3 TPM1 TPM2 TPM4 TPT1 TRABD2A TRABD2B TRAM1 TRIB1 TRIR TSC22D1 TSC22D3 TSKU TSPAN11 TSPAN18 TSPAN3 TSPAN4 TSPAN8 TSPYL2 TUBA1A TUSC3 TWIST1 TWIST2 TXN TYMP UACA UBA52 UBB UBE2D3 UGCG UNC5B UPF3B UQCRB UQCRH UXT VCAM1 VCAN VCL VDR VEGFA VEGFB VGLL4 VIT VMO1 VMP1 VPS37B VSIR VWA1 WASF3 WDR86 WIF1 WIPI1 WLS WSB1 XAF1 YBX1 YBX3 ZBTB16 ZFAND1 ZFAND5 ZFHX3 ZFHX4 ZFP36 ZFP36L2 ZNF106 ZNF331 ZNF608
Column: aging-13-203452-s004.xlsx-Sheet_1-Unnamed_4
Caption: GO enrichment analysis based on the DEGs (avg_FC > 1.200 and p_val_adj < 0.05, **Supplementary Table 3**)

Paper: PMC8436943
